Paper: PMC3668632
Source: Rummagene, which extracts columns of genes from supplementary tables. Genes are given as human symbols even where the study used another organism, and not in the table's order.

Column: cddis201386a.nxml--Gene
Genes (8): IL17A CXCL10 CCL2 PPARA CCL20 IL6 CCL3 IL1B
